Source: Rummagene, which extracts columns of genes from supplementary tables. Genes are given as human symbols even where the study used another organism, and not in the table's order.

Genes (6): BCL2, CD274, IDH1, IDH2, IRAK4, TLR2
Column: main.nxml--Target
Caption: therapeutic approaches for patients with MDS in whom HMA therapy has failed (Figure 2; **Table 1**)  Summary of the ongoing therapeutic approaches for patients with MDS whose disease failed HMA therapyBCL2NEDD8-activating enzymeRAS PI3K PLKIDH1IDH2TLR2IRAK4PD-1PD-1CTLA-4PD-L1

Paper: PMC9975331
